Paper: PMC8777219
Gene lists read by software from the paper's tables and supplementary files (Rummagene). Names were converted to human gene symbols, whatever the organism studied; row order is not kept.

Column: fvets-08-807450.nxml--Unnamed_0
Caption: and cDNA prepared in nuclease-free water. The sequences of the primers are presented in **Table 1**  Primer sequences used to evaluate the hepatic gene expression on the day of hatchHSP70HSP90NOX1NOX4SODCATGAPDH
Genes (6): HSPA1A, SOD1, GAPDH, NOX4, NOX1, CAT
